Paper: PMC11384710
Source: Rummagene, which extracts columns of genes from supplementary tables. Genes are given as human symbols even where the study used another organism, and not in the table's order.

Column: 13195_2024_1565_MOESM1_ESM.docx-2-Gene
Genes (7): EIF4G1, GBA1, GRN, MYORG, NOTCH3, SYNJ1, VPS13C
